Paper: PMC12511290
Source: Rummagene, which extracts columns of genes from supplementary tables. Genes are given as human symbols even where the study used another organism, and not in the table's order.

Column: 41598_2025_Article_22058.nxml-Table_1-Abbreviation
Genes (19): BLK CDK8 CLK2 DAPK3 DYRK1A HIPK2 HIPK4 LIMK1 MAP4K2 MAP4K4 MAP4K5 MELK MINK1 MKNK2 PKN2 PRKX SLK STK17A STK3
